Source: Rummagene, which extracts columns of genes from supplementary tables. Genes are given as human symbols even where the study used another organism, and not in the table's order.

Genes (8): ICAM4, ELP1, FLT3LG, TG, TEAD1, SLC4A1, NFASC, TH
Column: 41598_2025_Article_27673.nxml-Table_1-Characters

Paper: PMC12711970
